Source: Rummagene, which extracts columns of genes from supplementary tables. Genes are given as human symbols even where the study used another organism, and not in the table's order.

Genes (361): CDK8 BRCA2 IL7R DICER1 SEPTIN9 EPHA2 KMT2C JUN ERCC1 THADA TP53 RASGEF1A NRAS RAD54L ERCC2 NOTCH1 FOXP1 MAP3K1 AIP FOXA1 RB1 PRKACA RAF1 TSC1 MDM4 HRAS PTEN INPP4B HLA-A SOX14 CREBBP RARA NRG1 PGR NSD1 MYH9 FGFR3 GSTM4 IKBKE RET ERBIN SETBP1 FLCN RPTOR BRCA1 FGFR2 PDGFRA PPP2R1A GATA2 AMER1 NBN CD74 TEK SRY SDC4 PRKDC KDM5A EXT2 SDHB FRG1 EGFR EPCAM PIK3C3 ZNF2 PMS1 CDKN2B FBXW7 KDM6A CDKN2C HDAC9 FLT3 CDK6 CCND1 SLC7A8 B2M CASP8 TP63 PAK3 CDKN1A FGFR4 HNF1A HSD3B1 CSF1R BAX NFE2L2 NTRK2 VHL MYD88 CYP2A7 NKX2-1 MDM2 EPAS1 PBRM1 SMAD2 MAP2K4 ZNF703 MGMT KEAP1 U2AF1 ERCC3 NQO1 TTF1 PIK3R2 RAC3 CYP2D6 FANCG MLH3 FANCF IDH2 CYP2A13 FANCM VAMP2 RAD51 ERCC4 MLLT1 BTK IDH1 LHCGR ASXL1 POLE MCL1 FLT4 BAD KLLN CDK4 AFDN ALK PRKAR1A DENND1A SOX2 GSTM5 CUL3 NOTCH3 NF1 NTRK3 BRAF AKT2 AURKB ALDH2 BLM DLL3 BIRC3 PHOX2B PARP2 FANCL MYCN TUBB6 RARG NPM1 TUBB3 EPHA5 PRF1 PRDM1 MUTYH FANCI MITF MPL TYMS ADH1A MAP4K3 TMEM127 JAK2 AR WT1 CDK10 APC ATM PIK3R1 DDR2 STT3A ARID1A AURKA BUB1B RAD51D PDGFRB YAP1 GATA3 BAK1 SGK1 CBLB RUNX1 FGFR1 GATA1 AXL TAP2 MEF2B PALB2 SMAD4 VEGFA MYCL WRN PLK1 NKX2-4 GSTT1 MLLT3 TUBB4B SDHC CYP19A1 SLC34A2 MECOM TET2 JARID2 POT1 MET CDC73 PIK3CA RICTOR SOX21 SDHD FANCD2 IFNG CXCR4 TOP2A ETV4 KITLG PPARD TNFRSF11A RHOA TAP1 CHEK1 NOTCH2 BRIP1 DHFR HDAC2 TUBB4A KRAS MAP3K4 FH EXT1 PDE11A DNMT3A PTPRD CTNNB1 BTG2 EWSR1 TNFRSF14 RAD50 EML4 POLH XPC FANCC NF2 CTLA4 TSC2 CDKN2A PTPN11 FANCE ATIC STMN1 PLAG1 ATRX SOX1 CDA JAK3 SRC AKT3 GRM8 SBDS CDKN1C SMARCA4 BMPR1A PMS2 PKHD1 NCOR1 TNFRSF19 MSH2 ADGRB3 MED12 BAP1 CDKN1B JAK1 CYP2A6 DUSP2 UGT1A1 MEN1 FANCA DPYD CHEK2 MTHFR RAD51C ROS1 RELN HGF GSTP1 TOP1 LMO1 ERCC5 PTPN13 PRSS3 STK11 TNFSF11 IGF1R IFNGR1 SPRY4 GSTM1 TEKT4 DAXX ETV6 PARP1 SMO CDH1 RRM1 MSH6 PTK2 KMT2B ADH1B TNFAIP3 PRSS1 CBL XPA ERBB3 LRP1B XRCC1 CCNE1 ATF1 EPHB2 ARID5B NAT1 EP300 WAS PTCH1 TGFBR2 RAD51B ERBB4 PRKACG STAG2 AXIN2 ARID1B LYN CEP57 CYLD MTOR SLC3A2 RECQL4 TSHR CYP3A5 MLH1 SMARCB1 MAX BCR KIT ASCL4 GRIN2A SOS1 SUFU PAX5 PALLD RUNX1T1 FAT1 EZH2 ABCB4 TPMT ETV1 KIF1B ADH1C CUX1 BCL2 IKZF1 AKT1 CEBPA CDK12
Column: CAM4-11-2541-s005.xlsx-Sheet1-425-panel_gene_list
Caption: Jiangsu, China, as previously described. 13 Detailed panel gene lists are provided in Table **S1**  Table S1  Click here for additional data file

Genes (6): CSNK1G1 LMNA ETV6 TYRP1 RUNX1 TPM3
Column: CAM4-11-2541.nxml--Fusion_partner
Caption: From April **2**  Clinical and demographic data of 17 NTRK+ colorectal cancer patientsTPM3LMNARUNX1ETV6TRPCSNK1G1

Paper: PMC9249987
